Gene lists read by software from the paper's tables and supplementary files (Rummagene). Names were converted to human gene symbols, whatever the organism studied; row order is not kept.

Genes (14): TMEM151B, SEMA6B, MYSM1, MFGE8, ZNF208, SLC22A17, AGRN, ZNF195, ZNF770, L1TD1, RIF1, CD74, SLFN13, EGR1
Column: 13287_2022_3123_MOESM3_ESM.docx-0-Gene; 13287_2022_3123_MOESM3_ESM.docx-1-Gene; 13287_2022_3123_MOESM3_ESM.docx-2-Gene
Caption: observed a downregulation of the zinc-finger family genes, including ZNF208, ZNF770, and ZNF195 (Fig. **3**)  Additional file 3: Table S3. FPKM values for select genes for IR samples compared to IS samples derived from RNA-Seq

Genes (15): AGRN, MYSM1, SLC16A3, L1TD1, CD74, ZNF770, RIF1, SEMA6B, SLC22A17, ZNF208, TMEM151B, MFGE8, ZNF195, EGR1, SLFN13
Column: 13287_2022_3123_MOESM3_ESM.docx-3-Gene; 13287_2022_3123_MOESM3_ESM.docx-4-Gene; 13287_2022_3123_MOESM3_ESM.docx-5-Gene; 13287_2022_3123_MOESM3_ESM.docx-6-Gene; 13287_2022_3123_MOESM3_ESM.docx-7-Gene

Genes (14): L1TD1, SEMA6B, CD74, RIF1, SLC16A3, ZNF208, AGRN, TMEM151B, EGR1, ZNF195, MFGE8, MYSM1, SLFN13, ZNF770
Column: 13287_2022_3123_MOESM3_ESM.docx-8-Gene

Genes (9): SOX2, ZNF195, MFGE8, RIF1, GAPDH, L1TD1, KLF4, POU5F1, NANOG
Column: 13287_2022_3123_MOESM1_ESM.docx-0-Target_gene
Caption: trizol reagent using the Direct-zol RNA Extraction Kit (Zymo Research). cDNA was synthesized for **1**  Additional file 1: Table S1. List of primers used for PCR and qPCR

Paper: PMC9392338
